Source: Rummagene, which extracts columns of genes from supplementary tables. Genes are given as human symbols even where the study used another organism, and not in the table's order.

Genes (5): GGCX, MAT2A, USP39, VAMP5, VAMP8
Column: 41598_2018_Article_31980.nxml--Gene
Caption: domain boundaries (TADs). The LD block of rs1561198 is located within a TAD spanning **2**  Cis eQTLs with P < 10−10 in blood and/or gastrointestinal tissue for the LD block of replicated SNP rs1561198GGCXMAT2AUSP39VAMP5VAMP8

Genes (7): CAPG, GGCX, MAT2A, RNF181, SH2D6, VAMP5, VAMP8
Column: 41598_2018_31980_MOESM2_ESM.xlsx-ST_5-Gene
Caption: by applying this score to the sample of AgP-Ger and respective controls (Supplementary Table **1**)  Supplementary Material (Excel Sheet)

Genes (11): GGCX, GNLY, MAT2A, RNF181, TCF7L1, TGOLN2, TMEM150A, USP39, VAMP5, VAMP8, XK
Column: 41598_2018_31980_MOESM2_ESM.xlsx-ST_6-Gene
Caption: by applying this score to the sample of AgP-Ger and respective controls (Supplementary Table **1**)  Supplementary Material (Excel Sheet)

Paper: PMC6135769
